Paper: PMC8506061
Source: Rummagene, which extracts columns of genes from supplementary tables. Genes are given as human symbols even where the study used another organism, and not in the table's order.

Column: tp-10-09-2298.nxml--Targets
Caption: and OMIM databases, a total of 39 potential NS-related targets were finally identified (see **Table 2**)  Potential targets of Astragali Radix for treating nephrotic syndromePTPN11BRAFALBHRASCREBBPWASAKT1INSRACEB2MTTRHPRT1SERPINA1KITNR3C1XIAPJAK2EGFRPPARGF2RBP4ZAP70RENGP1BAIL2IGF1MMP2MAPK1CTNNA1MDM2CDC42F3NOS3C1SLYZMMP9MMESTAT1HMGCR
Genes (39): ACE, AKT1, ALB, B2M, BRAF, C1S, CDC42, CREBBP, CTNNA1, EGFR, F2, F3, GP1BA, HMGCR, HPRT1, HRAS, IGF1, IL2, INSR, JAK2, KIT, LYZ, MAPK1, MDM2, MME, MMP2, MMP9, NOS3, NR3C1, PPARG, PTPN11, RBP4, REN, SERPINA1, STAT1, TTR, WAS, XIAP, ZAP70
